Gene lists read by software from the paper's tables and supplementary files (Rummagene). Names were converted to human gene symbols, whatever the organism studied; row order is not kept.

Genes (1164): AACS, AAMDC, AARS1, ABCB5, ABCB6, ABCB7, ABCF3, ABCG8, ABHD11, ABR, ACAA2, ACADS, ACADVL, ACAT1, ACAT2, ACE, ACLY, ACO1, ACO2, ACOT7, ACOT9, ACR, ACRBP, ACSBG2, ACSS2, ACTA1, ACTBL2, ACTL7A, ACTL7B, ACTL9, ACTN1, ACTN4, ACTR1A, ACTRT3, ACYP1, ADAM2, ADCY10, ADGB, ADGRG2, ADH5, ADSS2, AGFG2, AHCYL1, AIMP2, AK1, AK7, AK8, AKAP12, AKAP3, AKR1A1, AKR1B1, AKT3, ALAD, ALB, ALDH1A2, ALDH6A1, ALDH7A1, ALDOA, ALG8, ALPL, ANGPT4, ANPEP, ANXA1, ANXA11, ANXA3, ANXA4, ANXA5, ANXA7, AOX1, AP1B1, AP1G1, AP1S2, AP2A1, AP2B1, AP3B1, AP3M1, APAF1, APEH, APP, AQP2, ARF6, ARG1, ARHGAP1, ARHGAP18, ARID4A, ARL3, ARMC12, ARPC2, ARPC3, ARPC4, ARPC5L, ARSA, ART3, ASRGL1, ATP11A, ATP12A, ATP1A1, ATP1A4, ATP1B3, ATP2A2, ATP5F1B, ATP5F1C, ATP5F1E, ATP5MC1, ATP6AP2, ATP6V0A1, ATP6V1A, ATP6V1B2, ATP6V1E1, ATP6V1E2, ATP6V1H, ATP8A1, AUH, B2M, BABAM2, BAG6, BASP1, BCAP31, BCL2L13, BLMH, BPGM, BPI, BPIFA1, BPNT1, BROX, C12orf57, C16orf89, C19orf12, C1orf56, C2orf92, C4BPA, CA2, CAB39, CABYR, CALCOCO1, CALR, CAMP, CAND1, CANX, CAPG, CAPN1, CAPN11, CAPNS1, CAPRIN1, CAPZA1, CAPZA3, CASP3, CAT, CCAR2, CCDC39, CCDC63, CCIN, CCT2, CCT3, CCT4, CCT5, CCT6A, CCT6B, CCT8, CCT8L2, CD109, CD36, CDC50A, CDH1, CDK5, CES5A, CFAP161, CFAP20, CFAP210, CFAP251, CFAP276, CFAP43, CFAP44, CFAP45, CFAP52, CFAP54, CFAP57, CFAP58, CFAP61, CFAP65, CFAP70, CFAP90, CHCHD6, CHDH, CHL1, CHMP2A, CHMP2B, CHORDC1, CIMAP1A, CISD1, CKAP5, CKLF, CLDN23, CLGN, CLIC1, CLIC2, CLIC4, CLIC5, CLINT1, CLIP1, CLMN, CLTC, CLU, CLXN, CMPK1, CNDP2, COASY, COG5, COMMD3, COPA, COPB1, COPB2, COPG1, COPS4, COPZ1, CORO1B, CORO1C, COX4I1, CPA5, CPD, CPE, CPNE1, CPNE3, CPQ, CPSF3, CPT1B, CPVL, CRABP2, CRACDL, CRISP1, CRISP2, CRNN, CRYAB, CRYZ, CS, CSAD, CSE1L, CSNK1A1, CSNK1G3, CSNK2A2, CSNK2B, CSRP1, CST8, CTNNA1, CTNND1, CTPS1, CTSF, CTTN, CUL1, CUL3, CUL4B, CUTA, CYB5R2, CYBA, CYBB, CYFIP1, CYTH1, CZIB, DAB2, DAD1, DARS1, DCAF7, DCTN2, DCTN3, DCTN5, DCUN1D1, DDAH1, DDB1, DDOST, DDX1, DDX19A, DDX3X, DDX5, DDX6, DEFB115, DEFB123, DEFB129, DEFB136, DERL1, DHRS11, DHX36, DIABLO, DLAT, DLST, DNAH1, DNAH12, DNAH17, DNAH2, DNAH3, DNAH6, DNAH7, DNAH8, DNAI1, DNAI2, DNAI4, DNAI7, DNAJA2, DNAJA4, DNAJB13, DNAJB2, DNAJC3, DNAL1, DNALI1, DNM1L, DNM2, DNPEP, DONSON, DPEP2, DPP3, DPY19L2, DRC2, DRC4, DRC5, DRC7, DRG1, DSP, DYDC1, DYNLL1, DYNLL2, DYNLRB2, DYNLT1, ECHS1, ECI1, ECPAS, EDDM13, EEF1A1, EEF1D, EEF1G, EFCAB10, EFCAB5, EFHC1, EFHC2, EFL1, EFR3A, EFTUD2, EGF, EHD4, EIF2S1, EIF2S2, EIF3A, EIF3B, EIF3F, EIF3I, EIF3K, EIF4A1, EIF4G1, EIF4G2, EIF4H, EIF5A, EIF6, ELAPOR1, ELAVL1, ELF1, ELOB, ELOC, ENAH, ENKUR, ENPP3, ENTPD1, ENTPD3, ENTPD8, EPCAM, EPN3, EPRS1, ERLIN2, ERMP1, ERP29, ESYT1, ETF1, ETFA, ETFB, ETFDH, EXOC2, EZR, FAM3C, FAP, FASN, FBN3, FBP1, FCHSD1, FHL1, FKBP4, FKTN, FLII, FLNB, FN1, FOLH1, FPR2, FTL, FTMT, FUCA1, FUNDC2, G6PC3, G6PD, GAK, GALC, GALNT3, GAPDHS, GARIN4, GARS1, GBA1, GBE1, GC, GCN1, GCNT4, GDI1, GDPD1, GET1, GFPT1, GGH, GK2, GLB1, GLB1L, GLG1, GLRX3, GLUL, GMDS, GML, GMPPA, GMPPB, GNA13, GNA14, GNAI2, GNAI3, GNAQ, GNAS, GNB1, GNB2, GNG12, GOLT1B, GOT1, GOT2, GPI, GPRC5B, GPT2, GSN, GSPT1, GSR, GSTA5, GSTM2, GSTM3, GSTO1, GSTO2, GUSB, H1-3, H2AC1, H2AC7, H2AZ2, H2BC21, HACD3, HADH, HADHA, HBB, HDLBP, HEBP1, HEBP2, HERC4, HEXA, HEXB, HIBADH, HIBCH, HK1, HM13, HMGB4, HNRNPC, HNRNPD, HNRNPH1, HNRNPH3, HNRNPU, HOOK3, HPRT1, HRG, HSD17B10, HSD17B4, HSDL2, HSP90AB1, HSP90B1, HSPA13, HSPA1L, HSPA2, HSPA4, HSPA4L, HSPA5, HSPA8, HSPA9, HSPB1, HSPBP1, HSPD1, HSPH1, HUWE1, HYDIN, HYOU1, IARS1, IARS2, IBTK, ICE2, IDH1, IDH2, IDH3A, IDH3B, IDH3G, IL1A, ILF2, ILF3, ILK, IMMT, IMPA1, IMPDH2, INPP1, IPO4, IPO5, IPO7, IPO9, IQGAP1, IQUB, ISCU, ISLR, ISOC1, IST1, ITGAM, ITGB2, ITM2B, ITPA, ITPK1, IVD, JCHAIN, JUP, KARS1, KCNK1, KCTD14, KIF13B, KIF5B, KIFAP3, KLHL10, KPNA4, KPNA5, KPNB1, KRAS, KRT1, KRT10, KRT15, KRT16, KRT17, KRT2, KRT23, KRT3, KRT5, KRT7, KRT73, KRT77, LAMA3, LAMP1, LAMTOR3, LANCL1, LAP3, LASP1, LBR, LCMT1, LCN2, LCP1, LDHAL6B, LDHB, LDHC, LGALS1, LGALS3BP, LGALSL, LIMA1, LIPE, LIPI, LIPJ, LMAN1, LPCAT2, LPCAT3, LRBA, LRRC23, LRRC34, LRRC59, LSM1, LSM6, LTA4H, LTF, LTN1, LYPLA1, LYPLA2, LYPLAL1, LYZ, LYZL1, LYZL4, MAL2, MAN2A2, MAOA, MAP2K1, MAP2K4, MAPK1, MAPK13, MAPK3, MAPKAPK2, MARCKS, MARS1, MBLAC2, MDH1, MDH2, ME1, ME2, MECR, MEMO1, MET, MIF, MINDY1, MLEC, MLF1, MME, MMP7, MMS19, MOB1B, MOCOS, MOCS3, MON2, MPDU1, MPI, MPO, MRAS, MRI1, MROH2A, MROH2B, MT-CO1, MT-CO2, MT-CO3, MT-ND2, MT-ND4, MTCH2, MTMR1, MTPN, MVK, MVP, MYG1, MYH10, MYH11, MYH7, MYH9, MYL12B, MYL6, MYO1C, MYO1D, MYO1E, MYO6, MYPN, NADK2, NAGA, NAGK, NAGLU, NANS, NAP1L1, NAP1L4, NAPA, NAPB, NAPG, NASP, NAXE, NCALD, NCCRP1, NCDN, NCKAP1, NCSTN, NDUFA12, NDUFA6, NDUFA8, NDUFA9, NDUFB11, NDUFB9, NDUFS1, NDUFS2, NDUFS3, NDUFS4, NDUFS5, NDUFV2, NEDD8, NGF, NIBAN2, NIT1, NIT2, NKIRAS2, NME5, NME6, NNT, NOCT, NPC2, NPEPPS, NQO1, NRBP1, NRDC, NSF, NSFL1C, NT5C3A, NUB1, NUCB2, NUCLEOLIN, NUDCD2, NUDT11, NUDT2, NUDT9, NUP155, NUP188, NUP210L, NUP93, OAZ3, ODAD4, ODF1, ODF2, OGA, OGDH, OGDHL, OLA1, OSBP2, OSBPL1A, OSBPL6, OTUB2, OVCA2, OXCT1, OXCT2, P4HB, PADI3, PAFAH1B1, PAFAH1B2, PAFAH1B3, PALS1, PAM, PAPSS2, PARK7, PATE1, PCBP1, PCMT1, PDCD10, PDCD4, PDCD6, PDE10A, PDE1A, PDE8A, PDHA1, PDHA2, PDHB, PDHX, PDIA3, PDIA4, PDIA6, PDILT, PDLIM5, PDXK, PEA15, PEBP1, PELO, PEMT, PEPD, PFDN2, PFKFB1, PFKM, PFKP, PGAM2, PGD, PGM1, PGRMC1, PHB2, PHGDH, PHOSPHO1, PHPT1, PIGN, PIGR, PIP, PITPNA, PKD2L2, PKDREJ, PKM, PLBD2, PLCB4, PLCZ1, PLEKHA1, PLOD1, PLS1, PM20D1, PMM2, PMVK, PPEF1, PPIA, PPIB, PPID, PPP1CB, PPP1CC, PPP2CA, PPP2R1A, PPP2R1B, PPP2R2D, PPP2R5A, PPP2R5D, PPP3CC, PPP4C, PPP4R1, PPP6R3, PRAF2, PRCP, PREP, PRKAA2, PRKACB, PRKAR1A, PRKAR2A, PRMT5, PRMT9, PROM1, PROM2, PRPS1, PRPSAP1, PRPSAP2, PRSS54, PRSS55, PRSS58, PRXL2A, PSMA1, PSMA3, PSMA4, PSMA5, PSMA6, PSMA8, PSMB1, PSMB2, PSMB3, PSMB4, PSMB5, PSMB6, PSMB7, PSMC2, PSMC3, PSMC6, PSMD1, PSMD11, PSMD12, PSMD14, PSMD2, PSMD3, PSMD4, PSMD5, PSMD6, PSMD7, PSMD8, PSME1, PSME2, PTBP2, PTER, PTGR1, PTPRC, PYGB, PYGM, QARS1, QPCT, QSOX1, RAB10, RAB11A, RAB11B, RAB14, RAB1A, RAB25, RAB2A, RAB2B, RAB3C, RAB4A, RAB5A, RAB6B, RAB8B, RABEP2, RAC1, RANBP17, RANBP3, RAP2B, RARRES1, RARS1, RELCH, REXO2, RGS22, RHCG, RHOA, RHPN2, RIMOC1, RNASE10, RNF103, ROCK1, ROPN1L, RPL12, RPL14, RPL18, RPL26, RPLP0, RPLP1, RPLP2, RPN1, RPN2, RPS11, RPS12, RPS3, RPS6KA1, RPS6KA3, RPS9, RPSA, RRM1, RRM2B, RRP9, RSPH14, RSPH3, RSPH9, RTCA, RTCB, RTF2, RTN3, RUFY3, RUVBL1, RUVBL2, S100A12, S100A8, S100A9, SAR1B, SAV1, SAXO1, SBDS, SCAMP3, SCARB2, SCN2A, SCYL2, SDCBP, SDHA, SDHB, SDR39U1, SEC11A, SEC22B, SEC23IP, SEC61A1, SEC62, SELENOF, SELENOT, SEMA3C, SEPTIN10, SEPTIN2, SERPINA1, SERPINA9, SERPINB4, SERPINE2, SERPINF2, SF3B3, SFPQ, SFT2D2, SH3BGRL, SH3BGRL2, SH3BP4, SH3GLB1, SHTN1, SIL1, SLC14A1, SLC16A1, SLC25A1, SLC25A11, SLC25A3, SLC25A31, SLC25A4, SLC26A2, SLC26A8, SLC29A1, SLC2A8, SLC30A9, SLC3A2, SLC44A5, SLC7A4, SLC9B1, SLC9C1, SLCO4C1, SLCO6A1, SLK, SMAD2, SMOC1, SMPD2, SMPDL3A, SMU1, SNAP23, SND1, SNRPD1, SNRPD2, SNRPD3, SOD1, SOD2, SORD, SORL1, SPA17, SPACA1, SPACA3, SPACA4, SPACA9, SPAG1, SPAG6, SPAG9, SPAM1, SPATA18, SPATA20, SPATA4, SPECC1, SPEF2, SPESP1, SPINK5, SPINT4, SPMAP1, SPMIP1, SPMIP10, SPP1, SPPL2A, SPR, SPTAN1, SPTBN4, SRP72, SRSF3, SSC4D, SSR1, STARD10, STAT1, STIP1, STK39, STOM, STRADA, STRAP, STT3A, STT3B, STXBP2, STXBP5, SUCLA2, SUCLG1, SULT1C2, SUPT4H1, SYNJ1, TAGLN2, TARDBP, TARS1, TBC1D15, TBCD, TCN2, TCP1, TDRD7, TEKT1, TEKT2, TEKT5, TEKTL1, TESK2, TFG, TGFBR3, TGM1, TGM2, THNSL1, TIPRL, TKFC, TKT, TKTL1, TLN1, TLN2, TM9SF2, TM9SF3, TM9SF4, TMBIM6, TMCO2, TMED10, TMEM205, TMEM247, TMEM86B, TMX4, TNPO1, TOLLIP, TOM1, TOM1L2, TOMM34, TOP2A, TPI1, TPM4, TPP1, TPP2, TPPP2, TPR, TRADD, TRAM1, TRAPPC3, TRAPPC6B, TRMT11, TSFM, TSG101, TSN, TSNAXIP1, TSPAN1, TSPAN16, TSSK1B, TSSK2, TSSK4, TTC39A, TTR, TUBB, TUBB2B, TUBB4A, TUBB6, TUFM, TUSC3, TWF1, TXNIP, TXNL1, TXNRD1, TXNRD3, UAP1, UBA1, UBA6, UBE2L3, UBE2N, UBE2O, UBR4, UBXN1, UCHL3, UMOD, UQCRC1, UQCRQ, USO1, USP24, USP4, USP47, USP5, USP7, USP9X, VAMP8, VARS1, VCL, VCP, VDAC1, VDAC2, VDAC3, VIM, VPS13A, VPS25, VPS26B, VPS29, VPS35, VPS37B, VPS4B, VPS53, WARS1, WDFY3, WDR1, WDR77, XPNPEP1, XPO1, XPO7, XRCC6, YARS1, YIPF1, YIPF6, YOD1, YWHAB, YWHAG, YWHAQ, YWHAZ, ZAN, ZDHHC20, ZMYND12, ZNF34, ZNF341, ZPBP, ZPBP2, ZPR1, ZYX
Column: supplemental_tables_2-13.xlsx-Table_S7_-_Rabbit-Gene_Symbol

Genes (816): AAAS, ABCB1, ABCB7, ABCB8, ACAD8, ACAD9, ACADL, ACADM, ACADS, ACADVL, ACAT1, ACE, ACO2, ACOT13, ACOT7, ACOT9, ACR, ACRBP, ACSBG2, ACSF2, ACSL3, ACSL6, ACSS1, ACSS3, ACTB, ACTL10, ACTL7A, ACTL7B, ACTL9, ACTRT2, ACTRT3, ADAM10, ADAM2, ADAM29, ADAM32, ADSS1, AFG3L2, AHCY, AIFM1, AK1, AK7, AK8, AK9, AKAP3, AKAP4, AKR1B1, ALB, ALDH2, ALDH4A1, ALDH6A1, ALDH7A1, ALDH9A1, ALDOA, ALDOC, ALMS1, AMDHD2, AMH, ANGEL2, ANPEP, ANXA11, ANXA2, ANXA5, AP2A1, AP2B1, APOO, APRT, AQP7, ARF1, ARF4, ARG2, ARIH2, ARL1, ARMC12, ARMC3, ARRDC5, ARSA, ASRGL1, ATL3, ATP1A1, ATP1A3, ATP2A2, ATP5F1A, ATP5F1B, ATP5F1C, ATP5F1D, ATP5MC3, ATP5ME, ATP5MF, ATP5MG, ATP5MK, ATP5PB, ATP5PD, ATP5PO, ATP6V1A, ATP6V1B2, ATP6V1E2, ATP7B, AUH, BAG5, BAG6, BANF1, BCAT2, BCKDHA, BCKDHB, BCOR, BOLA2B, BPIFA3, BRI3, BRI3BP, BSG, C1QBP, C4BPA, CA2, CABYR, CALM1, CALR, CAMK4, CAND1, CAND2, CANT1, CAPNS1, CAPZA3, CAPZB, CBY2, CCDC116, CCDC127, CCDC158, CCDC188, CCDC196, CCDC27, CCDC39, CCDC40, CCDC42, CCDC81, CCDC90B, CCIN, CCNY, CCT2, CCT3, CCT4, CCT5, CCT6A, CCT7, CCT8, CD47, CD81, CDC14B, CDC34, CEP76, CFAP119, CFAP161, CFAP20, CFAP206, CFAP251, CFAP43, CFAP44, CFAP45, CFAP46, CFAP52, CFAP53, CFAP54, CFAP57, CFAP58, CFAP61, CFAP65, CFAP77, CFD, CHDH, CHMP6, CIMAP1A, CIMAP1C, CIMIP2A, CKB, CKM, CLGN, CLTC, CLU, CNDP2, CNIH4, COASY, COPS4, COPS8, COXFA4, CPPED1, CPT1A, CPT1B, CPVL, CRAT, CRYZ, CS, CSNK1A1, CSNK1G2, CSNK2A1, CSNK2A2, CSNK2B, CST11, CST8, CTSD, CTSF, CTSH, CUL3, CUTC, CYLC2, CYRIA, DAD1, DBT, DCTN3, DDB1, DDI1, DDOST, DDT, DECR1, DEFB128, DEFB136, DHRS11, DIABLO, DIP2C, DKKL1, DLAT, DLD, DLST, DNAH1, DNAH10, DNAH12, DNAH17, DNAH2, DNAH3, DNAH6, DNAH7, DNAH8, DNAI1, DNAI2, DNAI3, DNAJA2, DNAJA3, DNAJA4, DNAJB1, DNAJB11, DNAJB13, DNAJB8, DNAJC11, DNAL1, DNAL4, DNALI1, DNPEP, DPP3, DPY19L2, DRC10, DRC11, DRC2, DRC3, DRC4, DRC5, DRC7, DSTN, DTYMK, DYNLL1, DYNLL2, DYNLRB2, DYNLT1, DYNLT2, ECHS1, ECI1, EEF1A1, EEF1G, EEF2, EFCAB3, EFCAB5, EFCAB6, EFHB, EFHC1, EIF3I, EIF4A2, ELOC, ENKUR, ENO1, ENO4, ETFA, ETFB, ETFDH, F5, FABP5, FAF2, FAHD2A, FAM162A, FAM221B, FBXL8, FBXO36, FER1L5, FH, FLAD1, FNDC8, FSCN3, FSIP2, FST, FTMT, G6PC3, GAPDH, GARIN2, GARIN3, GATD3, GCAT, GDE1, GDI2, GET4, GFER, GGT1, GHITM, GLB1, GLB1L, GLIPR1L2, GLOD4, GLUD1, GLUL, GMPPA, GNA12, GNA14, GNB1, GNB2, GOT1, GOT2, GP2, GPD2, GPI, GPX4, GSTK1, GSTO1, GSTO2, H1-1, H1-5, HADH, HADHA, HADHB, HAGH, HBB, HDHD5, HEATR3, HIBADH, HIBCH, HINT2, HK1, HMGB4, HNRNPC, HNRNPK, HRAS, HSD17B10, HSDL1, HSDL2, HSP90AA1, HSP90B1, HSPA2, HSPA4L, HSPA5, HSPA8, HSPA9, HSPD1, HSPE1, HTRA1, HTRA2, HYDIN, HYOU1, IARS2, IDH2, IDH3A, IDH3B, IDH3G, IL4I1, IMMT, IMPA1, IPO4, IPO5, IPO7, IQCN, ISCA1, ISOC2, ISYNA1, IVD, IZUMO1, IZUMO4, JCHAIN, KIAA1549, KIF9, KLHL10, KNG1, KPNB1, KRT18, KRT7, L2HGDH, LACTB2, LAMP1, LAP3, LCMT1, LCN2, LCN6, LDAH, LDHA, LDHAL6B, LDHB, LETM1, LHPP, LMNTD2, LONP1, LRP2BP, LRRC23, LRRC34, LRRC71, LRRC74A, LRRD1, LRRIQ4, LTF, LYPD4, LYPLA1, LYPLAL1, LYRM4, LYZ, LYZL6, MAN2C1, MANF, MAP1LC3A, MAP1LC3B, MCCC2, MCEE, MDH1, MDH1B, MDH2, MDK, ME2, MECR, MFGE8, MGST3, MICOS10, MICOS13, MIF, MLF1, MLYCD, MMUT, MNS1, MORN3, MPC1, MPC2, MPST, MT-ATP6, MT-CO1, MT-CO2, MT-CO3, MT-ND1, MT-ND5, MTCH2, MTX1, MTX2, MYADM, MYG1, NAXE, NCSTN, NDC1, NDUFA10, NDUFA11, NDUFA12, NDUFA13, NDUFA2, NDUFA5, NDUFA6, NDUFA7, NDUFA8, NDUFA9, NDUFAF6, NDUFB1, NDUFB10, NDUFB11, NDUFB3, NDUFB4, NDUFB6, NDUFB7, NDUFB8, NDUFB9, NDUFS1, NDUFS2, NDUFS3, NDUFS5, NDUFS6, NDUFS7, NDUFS8, NDUFV1, NDUFV2, NFS1, NIPSNAP2, NIT2, NME2, NME5, NME7, NME8, NNT, NPC2, NPEPPS, NRDC, NSF, NT5DC1, NT5E, NUP155, NUP188, NUP205, NUP210L, NUP37, NUP54, NUP58, NUP85, NUP93, OAT, OAZ3, OCIAD1, ODAD1, ODAD2, ODAD3, ODAD4, ODF1, ODF2, OGDH, OLFM4, OPA1, OPLAH, OSTC, OTUB1, OXCT1, OXSM, PACRG, PARK7, PC, PCBP1, PCCA, PCCB, PCMT1, PDCD6, PDCD6IP, PDE10A, PDHA1, PDHB, PDHX, PDIA3, PDIA6, PDILT, PDK3, PEBP1, PFKL, PFN1, PFN3, PGAM1, PGD, PGK1, PGP, PGRMC1, PHB1, PHB2, PHOSPHO1, PIGR, PITRM1, PIWIL1, PKD2L2, PKDREJ, PKM, PLCD4, PLCZ1, PLIN3, PLPP1, PMFBP1, PMPCB, PNPLA6, PNPT1, POC1B, POC5, POPDC1, PPCDC, PPIL6, PPM1A, PPP1CB, PPP1R7, PPP2R1B, PRCP, PRDX1, PRDX5, PRDX6, PREB, PRKACA, PRKAR1A, PRKAR1B, PRKAR2A, PRKRA, PRSS37, PRSS54, PRSS55, PSMA1, PSMA2, PSMA3, PSMA5, PSMA6, PSMA8, PSMB1, PSMB2, PSMB3, PSMB4, PSMB5, PSMB6, PSMC2, PSMC3, PSMC4, PSMC5, PSMD1, PSMD3, PSME3, PTPA, PTPMT1, PUS7, QPCT, QRICH2, QSOX1, RAB10, RAB11A, RAB14, RAB18, RAB1A, RAB23, RAB2A, RAB2B, RAB8A, RAE1, RAN, RAP1B, RBP4, REEP6, RHBDD1, RIBC2, RNASE10, RNASE4, RNASET2, ROPN1, ROPN1L, RPL30, RPN1, RPN2, RPS3, RPS5, RPS8, RRAS, RSPH1, RSPH10B, RSPH14, RSPH3, RSPH6A, RSPH9, RUVBL1, RUVBL2, SAMD15, SAMM50, SAR1A, SAXO1, SCAMP2, SCCPDH, SCLY, SDHA, SDHB, SDHC, SDHD, SDR39U1, SEC11A, SEC22B, SEPTIN10, SEPTIN12, SEPTIN4, SEPTIN7, SERHL2, SERPING1, SFXN3, SGPL1, SH3GLB1, SHCBP1L, SIL1, SLC16A1, SLC16A7, SLC25A1, SLC25A10, SLC25A11, SLC25A12, SLC25A13, SLC25A19, SLC25A20, SLC25A22, SLC25A3, SLC25A31, SLC25A32, SLC25A35, SLC25A4, SLC25A40, SLC25A5, SLC26A8, SLC3A2, SLC44A5, SMPD2, SOD1, SOD2, SPA17, SPACA1, SPACA3, SPACA4, SPAG16, SPAG17, SPAG4, SPAG6, SPAM1, SPATA18, SPATA19, SPATA20, SPATA24, SPATA3, SPATA32, SPATA4, SPATC1, SPMIP10, SPMIP7, SPMIP8, SPPL2B, SPPL2C, SQOR, SQSTM1, SRI, SSBP1, ST6GALNAC2, STKLD1, STOM, STOML2, STXBP2, SUCLA2, SUCLG1, SUN5, SUPV3L1, SYNGR4, SYPL1, TAX1BP1, TBATA, TBC1D21, TBL2, TCP1, TCP11, TEKT1, TEKT2, TEKT3, TEKT4, TEKT5, TEKTL1, TEX101, TEX35, TFAM, THNSL1, TKT, TM9SF3, TMCO1, TMCO2, TMED10, TMED4, TMED7, TMEM143, TMEM190, TMEM205, TMEM269, TMEM89, TMPO, TMX1, TMX4, TOMM40, TPI1, TPPP2, TRIM42, TSGA10, TSN, TSPAN8, TSSK1B, TSSK2, TSSK4, TSSK6, TTC29, TUBA8, TUBB4A, TUBB4B, TXNDC2, TXNDC8, TXNRD1, TXNRD2, UBA1, UBC, UBE2D3, UBE2K, UBN1, UCHL3, UGP2, USP5, USP7, VAMP2, VAPA, VARS1, VCP, VDAC1, VDAC2, VDAC3, VKORC1L1, VRK3, VWA8, WBP2NL, WDR64, XPNPEP1, XPNPEP3, XPO1, XPO7, YBX2, YWHAZ, ZAN, ZMYND12, ZNF551, ZPBP
Column: supplemental_tables_2-13.xlsx-Table_S8_-_Dolphin-Gene_Symbol

Genes (457): ABCA3, ABCA7, ACLY, ACR, ACRV1, ACSBG2, ACSL3, ACSL5, ACSL6, ACTB, ACTL7A, ACTR1A, ADAM7, ADCY10, AK1, AK7, AKAP4, ALDH3B1, ALDOA, ALDOC, ALPL, ANO5, APOA2, AQP7, ARF3, ARF6, ARMC8, ART3, ASRGL1, ATL3, ATP11A, ATP11C, ATP1B1, ATP2A2, ATP2C2, ATP5F1A, ATP6V0A1, ATP6V0C, ATP6V0D1, ATP6V1A, ATP6V1B2, ATP6V1C1, ATP6V1D, ATP6V1E2, ATP6V1G1, ATP8B3, BAG2, BPI, BPIFA1, BRPF1, BSG, CA11, CABYR, CACNA2D2, CADM1, CALM2, CALR, CAND1, CAPNS1, CAPZA3, CAPZB, CARHSP1, CATSPER1, CATSPER2, CATSPER4, CATSPERB, CATSPERG, CC2D2B, CCDC116, CCDC136, CCP110, CCT2, CCT3, CCT4, CCT5, CCT6A, CCT6B, CCT7, CCT8, CD109, CD59, CD63, CD82, CD9, CDC50A, CFAP157, CFAP44, CFAP52, CFAP65, CFAP74, CHMP6, CIMAP1B, CLDND2, CLIC1, CLMN, CLN3, CLPSL2, CLTC, CLXN, CMTM2, CNDP2, CNNM4, CNP, CPQ, CRYZ, CSN2, CSNK1G2, CSNK2B, CST3, CTSF, CUL3, CYLC2, DARS1, DCDC2C, DCTN1, DCTN2, DEFB115, DEFB119, DGKA, DHH, DNAH1, DNAH10, DNAH17, DNAH2, DNAH3, DNAH6, DNAH8, DNAI1, DNAI2, DNAI3, DNAJA4, DNAJB13, DNAJB6, DNAJC5, DNAJC5B, DNAJC5G, DNAL4, DNASE1L1, DNPEP, DPEP1, DPEP3, DPP4, DRC11L, DSG1, DSP, DYNLL2, DYNLRB2, EDDM13, EDIL3, EFCAB5, EFR3A, EIF3F, EIF3H, ELSPBP1, ENO1, ENPP3, ENTPD3, EZR, FAAH, FABP5, FAF1, FBP1, FHL1, FSCB, FSIP2, FTH1, FUNDC2, GALK1, GAPDH, GAPDHS, GARIN3, GDE1, GET4, GK2, GLIPR1L1, GLIPR1L2, GML, GOLGA7B, GPI, GPX4, GRK4, GSK3A, GSK3B, GSTM3, HAGH, HERC1, HIP1, HK1, HK2, HSP90AA1, HSPA1L, HSPA2, HSPA4L, HSPB9, HSPBP1, HTATIP2, IDH1, IL4I1, INPP5A, IQGAP2, ISYNA1, IZUMO1, JAM3, KCMF1, KCNQ1, KCNU1, KDELR2, KLHL10, KLK11, KRT1, KRT10, KRT18, KRT5, KRT71, KRT8, LAMP1, LAP3, LDHAL6B, LGALS3BP, LIPE, LRRC23, LRRC57, LRTM3, LUZP2, LYPD4, LYPLA1, MAN2C1, MBD1, MBLAC2, MEAK7, MELTF, MFGE8, MINDY1, MKS1, MME, MPI, MROH2B, MROH7, MS4A14, MS4A5, NAPA, NCSTN, NDRG3, NIF3L1, NPPC, NRN1, NSF, NT5E, NUP155, NUP188, NUP205, NUP54, NUP93, ODAD2, ODF2, ODF4, OPLAH, OSBP2, OSBPL8, PACRG, PALM, PATE1, PATE2, PCMT1, PCNX4, PDE10A, PDE1A, PDE8A, PGAM2, PGAP6, PGK2, PGP, PHKB, PI4K2B, PIP4K2B, PIP4K2C, PIP5K1A, PITPNA, PKD2L2, PLCD4, PLP2, PLPP1, PLSCR1, PNPLA7, PPEF1, PPM1A, PPP1CC, PPP1R7, PPP2CA, PPP2CB, PPP2R1A, PPP3CC, PPP3R2, PRDX5, PRKACA, PRKAR1A, PRKAR2A, PROM1, PRSS50, PRSS54, PSEN1, PSMA2, PSMA3, PSMA5, PSMA8, PSMB1, PSMB2, PSMB3, PSMB4, PSMB5, PSMB6, PSMC1, PSMC2, PSMC3, PSMC5, PSMC6, PSMD1, PSMD11, PSMD12, PSMD13, PSMD14, PSMD2, PSMD3, PSMD4, PSMD7, PSME4, PTN, PTPA, PTTG1IP, PYCR3, PYY, RAB11A, RAB14, RAB2A, RAB2B, RAB35, RAB42, RAB5A, RAB5C, RAB8A, RALA, RANBP17, RBX1, REEP6, RELCH, RESF1, RHCG, RMDN2, ROPN1, RRAS2, RSPH1, RSPH9, RSPRY1, S100A14, SCAMP2, SCCPDH, SCGB2A2, SEC11A, SELENOV, SEPTIN10, SEPTIN12, SEPTIN7, SERPINF2, SGTA, SH3GLB1, SLC12A2, SLC16A1, SLC22A14, SLC22A16, SLC25A31, SLC26A8, SLC2A3, SLC2A5, SLC30A1, SLC34A2, SLC44A5, SLC46A2, SLC4A11, SLC5A1, SLC6A16, SLC7A2, SLC9B1, SLC9C1, SLC9C2, SMCP, SMIM13, SNAP23, SOFU1, SORD, SORT1, SPA17, SPACA4, SPATA32, SPATC1, SPPL2A, SSNA1, ST13, STKLD1, STUB1, STX12, STX2, STXBP2, SYNGR4, SYPL1, TBATA, TCP1, TEKT2, TEKT5, TEKTL1, TEX101, TEX48, TIAM1, TKFC, TMEM185B, TMEM210, TMEM67, TMPRSS12, TOM1, TPP2, TRAPPC10, TRAPPC13, TRAPPC6B, TRAPPC8, TRIM42, TSPAN6, TSPAN8, TSPYL5, TSSK1B, TUBB4B, TXNDC8, TXNRD1, UBE2M, UBR4, UCHL5, UNC93A, USP12, USP7, VAPA, VAPB, VAT1, VCL, VCP, VDAC3, VPS13A, VPS16, WDR26, WFDC2, WFDC8, XPO7, YWHAB, YWHAE, YWHAG, YWHAQ, YWHAZ, ZAN, ZPBP, ZPBP2
Column: supplemental_tables_2-13.xlsx-Table_S9_-_Sheep-Gene_Symbol

Genes (488): A2M, AARS1, ABHD14B, ACAA2, ACAD9, ACADL, ACLY, ACP1, ACSBG2, ACTA1, ACTB, ACTR1A, ACTR3, ACTRT3, ACY1, ADI1, ADPRS, ADSL, AGL, AK1, AKAP3, AKAP4, AKR1A1, AKR1B1, ALDH16A1, ALDH1A3, ALDH6A1, ALDH7A1, ALDOA, AMDHD2, ANPEP, ANXA2, ANXA4, AP1M2, AP2A2, AP2B1, APEH, APOE, ARF3, ARG2, ARHGDIA, ARPC1A, ARPC4, ASRGL1, ATG3, ATIC, ATP1A1, ATP1B1, ATP5F1A, ATP5F1B, ATP5F1C, ATP5MF, ATP5MG, ATP5PB, ATP5PD, ATP5PO, ATP6V1A, ATP6V1B2, ATP6V1E1, ATPAF2, BAAT, BAG6, BBOX1, BLVRB, BPGM, C2, CABYR, CACYBP, CAD, CAND1, CAP1, CAPN2, CAPNS1, CAPZA2, CAT, CATSPERG, CCN1, CCN2, CCT2, CCT3, CCT4, CCT5, CCT6A, CCT7, CCT8, CD14, CIMAP1A, CIMIP2A, CKB, CLIC1, CLTC, CLU, CMPK1, COASY, COPA, COPG1, COPZ1, COTL1, CPE, CPNE3, CPPED1, CPT1B, CREG1, CS, CSAD, CSNK2A1, CSNK2B, CTH, CTPS2, CTSB, CTSD, CTSF, CUTA, DARS1, DBT, DDT, DDX1, DDX3X, DKK4, DKKL1, DLD, DNALI1, DSTN, DYNC1H1, DYNLL2, ECHS1, ECM1, EDNRA, EEF1A1, EEF1G, EEF2, EHD3, EIF2S1, EIF2S3, EIF3A, EIF3B, EIF3E, EIF4A1, EIF4A2, EIF4G3, EIF5A2, ELOB, ENGASE, EPRS1, ERP44, ESD, ETFA, ETFB, F5, FASN, FAU, FH, FHIP2A, FKBP4, FURIN, G6PD, GAPDH, GAPDHS, GBE1, GDA, GDF15, GDI2, GFPT1, GFUS, GK, GLB1, GLIPR2, GLOD4, GLUD1, GLUL, GMPPA, GMPPB, GNB1, GNB2, GNPDA1, GNPTG, GOT2, GPI, GPX4, GSN, GSTO1, HDDC3, HDHD2, HEXB, HINT1, HK1, HMGB4, HSP90AA1, HSP90AB1, HSP90B1, HSPA2, HSPA4, HSPA5, HSPA8, HSPA9, HSPD1, HSPH1, HUWE1, HYOU1, IDH1, IDH2, IGFBP5, IL1A, IMPDH2, INSL5, IPO5, IRF6, IVNS1ABP, KIF27, KPNB1, KYAT1, LAP3, LDHA, LDHB, LFNG, LGALS1, LHPP, LRRC47, LTA4H, LYPLA1, MAN2B1, MAOA, MAP2K2, MAP3K21, MAPK1, MAPK13, MAPK3, MAT2A, MCEE, MDH1, MDH2, ME1, MEMO1, MFGE8, MIF, MLF1, MME, MPC2, MPI, MROH5, MS4A5, MSTO1, MTCH2, MTHFD1, MYH14, MYH9, MYL6, NAGA, NAGK, NAXE, NDUFA10, NDUFS1, NHLRC2, NIT1, NIT2, NME2, NPEPPS, NSF, NT5C2, NUCB1, NUCB2, ODAD2, ODF1, ODF2, OGDH, OPLAH, OTUB1, PA2G4, PACRG, PAFAH1B2, PAM, PARK7, PCBP2, PDHB, PDIA3, PDXK, PEBP1, PEBP4, PFKFB2, PFKL, PFKP, PFN1, PGAM1, PGAM2, PGD, PGK1, PGLS, PGM1, PGM3, PGP, PGPEP1, PHB1, PHPT1, PIP, PKM, PLA2G4A, PLA2G7, PLBD2, PLGRKT, PLOD3, POMC, PPA1, PPIA, PPIB, PPP1CB, PPP2R1A, PRCP, PRDX1, PRDX2, PRDX4, PRDX5, PRDX6, PREP, PRKACA, PRKAR1A, PRKCA, PRKCD, PRMT5, PRPS2, PRPSAP1, PRXL2B, PSAP, PSMA1, PSMA2, PSMA3, PSMA4, PSMA5, PSMA6, PSMA7, PSMB1, PSMB2, PSMB3, PSMB4, PSMB5, PSMB6, PSMC3, PSMC5, PSMC6, PSMD1, PSMD12, PSMD13, PSMD14, PSMD2, PSMD3, PSMD5, PSPN, PTH, PUDP, PYCR3, QPCT, QPCTL, QSOX1, RAB14, RAB1B, RAB2A, RAB2B, RAB5C, RACK1, RAN, RARS1, RBX1, RNASE4, ROPN1, RPL10, RPL10A, RPL11, RPL13, RPL13A, RPL18, RPL18A, RPL19, RPL21, RPL23, RPL23A, RPL24, RPL27, RPL27A, RPL28, RPL3, RPL30, RPL31, RPL32, RPL34, RPL35A, RPL4, RPL5, RPL6, RPL7, RPL7A, RPL8, RPL9, RPLP0, RPS11, RPS13, RPS14, RPS15, RPS16, RPS17, RPS18, RPS21, RPS24, RPS25, RPS26, RPS3, RPS3A, RPS5, RPS6, RPS6KA3, RPS7, RPS8, RPSA, RTCB, RUVBL1, RUVBL2, SCIN, SDHA, SEPSECS, SEPTIN12, SERPINI1, SIRT5, SLC25A3, SLC25A31, SLC2A3, SLC3A2, SLC7A8, SND1, SOD1, SOD2, SOD3, SORD, SPA17, SPACA1, SPACA9, SPATA18, SPATC1, SPINK1, SPINK2, ST13, ST6GALNAC6, STARD10, STIP1, STN1, SYNCRIP, TCP1, TEKT3, TEKT5, TFPI, TGM2, TIMP1, TIMP4, TJP2, TLN1, TMEM190, TOGARAM2, TPI1, TPM1, TPPP2, TSN, TSSK6, TTC38, TUBB, TUBB2A, TUBB4A, TUFM, UAP1L1, UBA1, UBA6, UBE2K, UBE2N, UCHL3, UCKL1, UMPS, UROD, USP5, USP50, VAMP1, VAMP3, VARS1, VAT1, VCP, VDAC2, VDAC3, WDR77, YWHAE, YWHAQ, YWHAZ, ZG16B, ZPBP
Column: supplemental_tables_2-13.xlsx-Table_S10_-_Koala-Gene_Symbol

Genes (135): AARS1, ACAA2, ACR, AKR1B1, ALDH6A1, ALDH7A1, ALDOA, ANXA2, APEH, ATP1A1, ATP5MG, ATP5PB, ATP5PD, ATP5PO, ATP6V1A, BLVRB, BPGM, CABYR, CCT3, CCT4, CCT7, CCT8, CIMAP1A, CLTC, COASY, COX5A, CUTA, DARS1, DDT, DNALI1, DYNC1H1, ECHS1, EEF1G, ELOB, ENO1, ETFB, FASN, FKBP4, GAPDH, GAPDHS, GK, GLB1, GLUD1, GPI, HSPA2, HSPA4, HSPD1, IDH1, IDH2, KARS1, KPNB1, LAP3, LDHA, LDHB, LYPLA1, MDH1, MPI, NAGA, NDUFA10, NDUFS1, NIT1, NIT2, ODAD2, ODF1, ODF2, OGDH, PACRG, PCBP2, PDHA1, PEBP1, PEBP4, PFKP, PGD, PGM1, PHB1, PHPT1, PPIA, PRDX1, PREP, PRKAR1A, PRMT5, PSMA1, PSMA2, PSMA3, PSMA4, PSMA6, PSMB1, PSMB2, PSMB5, PSMC3, PSMD1, PSMD12, PSMD13, PSMD14, PSMD2, PSMD3, QSOX1, RAB14, RAB2B, RPL3, RPL31, RPL4, RPL7A, RPL8, RPLP0, RPS13, RPS3, RTCB, RUVBL1, RUVBL2, SDHA, SLC25A31, SOD1, SPA17, SPACA1, SPACA9, SPATA18, SPATC1, ST13, TCP1, TEKT3, TEKT5, TKT, TPI1, TPPP2, TSN, UBA1, UQCRC1, UQCRC2, USP5, VCP, VDAC2, VDAC3, YWHAQ, ZPBP
Column: supplemental_table_15.xlsx-Sheet1-Gene

Paper: PMC12070448 (part 2 of 2)
